Gene lists read by software from the paper's tables and supplementary files (Rummagene). Names were converted to human gene symbols, whatever the organism studied; row order is not kept.

Genes (85): PLEKHA1 RASGRP1 ARL15 IGF2BP2 KCNK17 GABRA4 KCNJ11 LINGO2 ZMIZ1 MTNR1B CCNQ SLC30A8 VPS26A SLC16A13 KCNQ1 TP53INP1 ADCY5 PRC1 GPR45 RHOU VPS33B PTPRD UBE2E2 OSBPL1A DNER THADA MARCHF1 AP3S2 PLS1 TGFBR3 TNRC6A PCNX2 CRHR2 PEX5L PALM2AKAP2 PCBD2 CMIP POU5F1 ANK1 HECTD4 JAZF1 RBMS1 HMG20A ST6GAL1 GLIS3 TCF7L2 HNF1B HNF4A PEPD SULT4A1 SGCG LAMA1 DCDC2C CR2 FAF1 MAEA SRBD1 SYK GPSM1 TCERG1L WFS1 SRR KCNK16 MPHOSPH9 ARAP1 DAAM1 COMMD7 SLC16A11 OASL PPARG NOTCH2 LPIN2 ZFAND6 HNF1A FTO ACP7 DGKB CDKAL1 GRK5 TMEM163 ZFAND3 GCK HIGD1C ACHE LIMS2
Column: supp_g3.116.034694_TableS2.xlsx-Supplementary_table_2-gene_name; supp_g3.116.034694_TableS1.xlsx-Supplementary_table_1-mapGene_Name
Caption: Supplemental Material

Genes (26): PNLIPRP1 CPA2 CELA3A CEL REG1B CTRL PLA2G1B CTRC GP2 CELA3B CUZD1 PRSS2 CPB1 CLPS CTRB1 SERPINI2 CFTR PRSS3 SPINK1 PNLIP REG1A PNLIPRP2 PRSS1 CPA1 CELA2A PDIA2
Column: supp_g3.116.034694_TableS4.xlsx-pid2700_gids_map-gene_name
Caption: Supplemental Material

Genes (119): SYK PLS1 HUNK FTO SDHAF4 MPHOSPH9 ADCY5 CENPW ARAP1 SPRY2 PCBD2 KLHL42 LPIN2 HNF1A SLC16A13 HNF4A CDKN2B TMEM154 AP3S2 TLE4 RNF6 PSMD6 GPSM1 CCN4 TMEM18 BCL11A SRBD1 ETV1 ACHE GLIS3 SRR HLA-DQA2 ADAMTS20 HHEX DNER VPS26A KCNQ1 TCERG1L UBE2E2 AKAIN1 DGKB CRHR2 ANK1 ZPLD1 KCNJ11 RHOU DAAM1 C2CD4B KLF14 JAZF1 HECTD4 VEGFA LIMS2 LINGO2 CCNQ SLC30A8 GCK DCD TMEM163 PCNX2 OSBPL1A ADAMTS9 PEX5L ST6GAL1 WFS1 IGF2BP2 KCNK16 MTNR1B IRS1 TP53INP1 HMGA2 C2CD4A WWOX CMIP ROR2 TGFBR3 PPARG KIF11 LYPLAL1 THADA PROX1 CDKN2A ZBED3 OAS1 ARL15 LPP TNRC6A CDC123 LAMA1 MC4R FAF1 PEPD MYL2 HNF1B TLE1 COMMD7 CDKAL1 NXN GRK5 SULT4A1 PLEKHA1 ZFAND6 CR2 PTEN HMG20A RASGRP1 MAEA IL20RA GRB14 MAP3K1 GIPR TCF7L2 ZMIZ1 FAM241B PTPRD ZFAND3 DUSP9 PRC1 MARCHF1
Column: supp_g3.116.034694_TableS1.xlsx-Supplementary_table_1-report_Gene
Caption: Supplemental Material

Paper: PMC5144977
